Paper: PMC10246091
Source: Rummagene, which extracts columns of genes from supplementary tables. Genes are given as human symbols even where the study used another organism, and not in the table's order.

Column: nihpp-rs2777869v1.nxml--Well
Caption: mutants were qualitatively identified that had growth defects on one or more organ agars (**Table 2**)  Organ agar hitsG4C2G2E11C4B8C5H1E12A4A3G7F6B4D2D1A2E2F3A11B3D8B2D6D12C11F2F9G6E9C1A5A9C10D5F4
Genes (19): C12orf57 C6orf47 CLIC1 MSH5 UBA7 C2 MAB21L3 F9 PLEKHM1 USE1 C5 F2 DIO2 C4A ACKR2 NDUFA2 F3 ATP5PF ELSPBP1
